Paper: PMC7269917
Source: Rummagene, which extracts columns of genes from supplementary tables. Genes are given as human symbols even where the study used another organism, and not in the table's order.

Column: bsr-40-bsr20200225.nxml--Gene; bsr-40-bsr20200225.nxml--Variants
Caption: < 0.01. Additionally, variants of other MMR genes were observed in patient’s WES data (**Table 1**)  Variants in different MMR genes found in WES dataMLH1MSH2MSH6MSH3MUTYH
Genes (5): MLH1 MSH2 MSH3 MSH6 MUTYH
